Paper: PMC10729704
Gene lists read by software from the paper's tables and supplementary files (Rummagene). Names were converted to human gene symbols, whatever the organism studied; row order is not kept.

Column: DataSheet_1.csv--TFs
Caption: The detailed clinical information and demographic characteristics of the patient cohort are shown in **Table S1**  The clinical data statistics of patients with ovulation disorder  Click here for additional data file
Genes (6): MAX, MBD1, ZFP91, SP3, EHF, RUNX1

Column: DataSheet_1.csv--Targets
Genes (148): BRD2, RNMT, ZBED3, SLC4A7, PPP1CB, ARHGAP25, UQCRQ, PDCD6, RPS7, RBM8A, REST, TOMM6, CD86, STAT1, RBM15B, CD74, EDEM2, ARPC1B, RPN1, HLA-DRB5, IFNGR1, REPIN1, TM2D1, CRTC2, CEP15, HLA-DPB1, MRPL3, RPS3A, C1orf174, EXOSC7, TMED4, RPL34, TNFAIP2, SMARCC1, YTHDF2, FGR, ATP1A1, PSMB4, MMADHC, CHLSN, CD53, PARL, CDC42SE2, ASF1A, UBE2E3, RPL22, MICAL1, HPCAL1, MRPS18B, UCK2, FOXO3, KCNAB2, MGST2, ELOVL5, TGOLN2, MAN2A1, PSMD14, DOK1, LPXN, MRPL24, NSUN5, UBE2E2, PLEKHO1, HMGA1, OCIAD1, TRIM8, CMAS, HNRNPA2B1, DNAJC2, MDH1, MRPS10, ALAS1, DEGS1, RNF44, LDLRAP1, MAP7D1, YTHDC1, SPTBN1, TRIM25, SDHC, GBP4, ADAM15, DOCK5, RAB3GAP1, ZNHIT1, FUCA2, CSNK2B, BTF3, LAPTM5, RUNX1, MAP3K8, RPS12, RPS27A, ZC3H15, LTV1, RAP1A, TAF9, HIP1, HLA-E, MRPL45, VTA1, ZFAND5, B4GALT1, CCT4, PPP1R11, FAM193B, PTP4A2, TJAP1, ACAP2, BASP1, SF3B5, MIER1, ZNF644, TADA3, PSMA2, S100A10, CDC42, EEF1B2, SH3YL1, CCR1, RPL14, LCP2, DAXX, N4BP2, ENO1, ARF3, CD1D, KLF12, GNB1, EIF4E, PREX1, RAD17, PGM2, LCK, RPSA, HSP90AB1, OCIAD2, MAP4, HMGB2, GYPC, TFB1M, AHR, DNAJC8, RPL29, ST8SIA4, RPL5, ACYP2, PMPCB

Column: DataSheet_1.csv--Targets_1
Genes (149): REEP3, PIH1D1, ACAP1, SLC67A1, VDAC2, RBM4, TAF10, UBL5, ARRB2, SND1, UBC, PIK3AP1, ANKRD12, LAMP1, WAC, CTDSP2, CHURC1, LDHB, YY1, AATF, PSMF1, RPL18, OAZ1, GPS2, ZNF276, RPL30, FTH1, CDC37, NUP160, FBXL12, ITGB2, GAS7, SLC29A3, MAPK1, SLC38A2, GPS1, MRPL52, SHMT2, NEDD8, DYNLL1, DCXR, BUD13, CSGALNACT2, SMARCE1, MYCBP2, ADRM1, STXBP2, STK32C, ATP6V1F, FAM120AOS, RNASEK, MRPL43, ZNF524, ERP29, DUSP18, PCBP2, LIPA, DHX40, PPHLN1, TUFM, RNASEH2C, SLC25A1, GIT2, ZNF740, MRPL38, HSF1, RPLP2, ZC3H7A, SSNA1, RPS15A, RXRA, SLC16A5, TMEM219, CRK, RAD21, RNASEH2B, TRIP4, BRMS1, PSIP1, RAB11FIP1, EVL, NDUFA9, RNF167, DAAM1, PYCARD, AGTPBP1, COPE, IFI30, P2RY6, PABPC1, RPS24, KIF5B, PTPN6, URM1, MYL12B, SNX20, SYS1, LMAN1, COPS5, EIF3K, ZYX, PLBD1, SIN3A, RPLP0, TNFSF12, FAU, SH2D3C, ITPA, DCAF7, DCAF13, NOB1, METTL9, SRSF1, BANF1, RNPS1, C12orf57, PIP4K2B, C14orf119, FBXW5, ZNF714, CTSB, NDUFB6, FBXL6, NDUFS3, PAK1, GAPDH, POLR2A, PHF20L1, GABARAP, CPSF7, SPG21, ATP6V1E1, BECN1, CSNK1D, DDRGK1, KIN, HPS5, POLR2K, SNF8, RPL19, HNRNPF, MAX, ICAM2, POLB, ITGA5, PTPN1, RPL6, BCKDK, ZC3H13

Column: DataSheet_1.csv--Targets_2
Genes (149): MED30, NR3C1, ARHGAP4, RPSA, CLIC1, TNNI2, YWHAZ, FIP1L1, MSRA, LSM3, ZNF143, C9orf85, TCERG1, CCT4, UBE2V2, COMMD10, RPS12, ZNF511, BCLAF1, LRRFIP1, KLF10, GABBR1, NUDT2, TRIM27, LRPAP1, RAB5A, UBE2D1, NMI, SPATS2L, RAPGEF1, SLC40A1, CCDC88A, DEGS1, FGD3, MRPL20, RGS10, TRERF1, KCTD6, C9orf72, MPP7, BUD31, FNBP1, PRPF38B, RTN4, TNFRSF1B, UQCRC1, SEMA4A, CDKN2C, ANXA4, POLR2J3, DAXX, SLC25A5, RPS6, DPM3, NSMCE4A, WDR5, RNF19A, MRPL18, CELF2, PPP1R2, ID2, PSMC2, STAG2, RPL37A, MPZL1, TRAPPC3, ZSCAN16, TMEM9B, CPSF3, TOMM22, GNG5, SSB, EEF1B2, SKIC3, RSBN1L, C6orf89, COMTD1, TRUB2, SH3BP1, STMN1, APH1A, XPNPEP1, VAMP3, PTDSS1, LHPP, PTGER4, CAMK2G, XRCC6, ADD3, UXT, NAA10, LYST, UXS1, ST13, ITGB1BP1, SFT2D1, TMEM131, USF1, CDC123, PHF20L1, BTAF1, UBE2D2, RPS27A, RPA2, SNX27, COMMD8, PEA15, USP9X, PCGF5, RPL10, ZBED11, FBXO7, GIMAP7, PIK3CA, CCNH, STK16, SDHB, AP3B1, CDC26, NOAZFP, RSU1, SLC75A1, EIF2A, UQCRQ, CYTH4, ZNF467, FMR1, ZFP36L2, MTMR14, THUMPD3, COMMD2, UBE2Q1, UQCRB, NDRG1, RPL34, GLUL, CARD9, LYN, AMPD2, GLS, PHACTR2, PARVG, ZDHHC3, CRIP3, RFK, CALM2, TGFBI, TIMCC, KLHL18

Column: DataSheet_1.csv--Targets_3
Genes (148): GAS7, RBM25, EIF2AK4, SLC25A3, MRPL21, RPL23, ARHGAP1, SIRT6, LTBR, KRAS, ATP2B1, RPL21, RNF166, ARHGAP9, SKIC8, M6PR, RGS19, TRAPPC10, WDR45, RPS19, ZNF217, RPS19BP1, MAP3K14, VRK3, ATP6V1E1, CHD8, USP8, UBTF, STAU1, SPINT2, EML3, SNF8, CD300A, PABPN1, BACH1, UCKL1, INTS6, SNX5, POLR1D, IGBP1, CAND1, ANP32A, NOP2, CD68, ZFP36L1, MRPS34, RSL24D1, ATF5, UQCRFS1, XBP1, RPS6KA3, CMAS, SMUG1, FARSA, TRAPPC4, MALT1, GNA15, ALDOA, SCYL1, NAPG, LASP1, SPPL2A, EIF2S2, DDX5, EIF4A1, CTSA, PHB2, TSPO, CTDNEP1, MS4A6A, MGAT2, TUFM, GPS2, CSF2RB, GTF2F2, CPSF6, SAFB, ASCC2, PEX12, SMCHD1, ACER3, ADSL, DDB1, GGNBP2, TASL, SHKBP1, LCP1, ANKRD10, PPP1R9B, RPL4, NOL12, EEF2, TOMM40, GNS, COX4I1, PRKAG1, BFAR, LPCAT3, BAZ2A, ARHGDIA, FLT3, TNFRSF12A, EMILIN2, MBP, UTP18, ARRB2, RNASE6, NPRL3, PRKAR1A, SRSF1, PEX26, SLC16A3, PLXNB2, SRP68, GNPTG, DHRS7, DNAAF9, TIAM1, UBE2G2, CD63, AHNAK, WNK1, FBXO34, PIAS1, SF1, SEC23B, PLSCR3, RAB8A, PLEKHJ1, PPIL2, CHD9, KARS1, NDE1, POLR2F, MLX, HSPBP1, DDA1, GGA2, RPL36A, NKIRAS2, STXBP2, OTUB1, AHSA1, MYADM, BANP, RPS3, ROMO1, VPS25

Column: DataSheet_1.csv--Targets_4
Genes (149): DEGS1, OSTC, IFT25, AGTRAP, TMEM59, STING1, ADAP1, SUCLG2, CPSF3, RAB2A, HMGA1, EXOC1, POLE4, CACYBP, FEZ2, CD47, RCSD1, REEP5, CD1D, DPH3, GDI2, RPL7A, STMN1, STK40, TLK1, FASTK, RXRA, VIM, ATF2, ATG4C, PTPRC, PLXDC2, SSBP3, GPN1, RPL34, CNBP, NUDT2, SH3GLB1, SSR2, RPL35A, TAGLN2, ASF1A, LRRFIP2, SSU72, PPP4R2, DOCK8, UBE2D3, RPL15, GOPC, NAA10, ARFGEF1, MICOS13, TRUB2, RPL37A, RCC2, ENTPD1, RARS1, ARMC8, RPL30, MAP3K1, HNRNPH3, CCND3, BNIP3L, CDK5, CSNK2B, MRPL20, CCT6A, FGL2, RAB11FIP1, PMPCB, SIGMAR1, GAK, MTDH, TGOLN2, GTF3C6, CAST, AUP1, UBLCP1, DHX36, RNF7, SRSF7, GNL3, AKR1A1, SLC25A26, CDC42EP3, PLAC8, PLXND1, CTNNA1, SHOC2, CCDC126, FOXO3, SERPINB6, RUNX3, SENP6, CCDC88A, RPSA, SEMA4D, PGAM1, MPP7, CCNI, RTN4, STX17, RPLP2, DNTTIP2, WDR77, RPS18, UBE2E3, COPS4, RBM33, NCSTN, ENG, SET, CD46, SDF4, PDCD10, USP34, LMNA, HBP1, KCNAB2, FH, PPP1R11, RPS3A, ZC3HAV1, PIK3CA, WDR70, RGS10, CNOT7, RPS8, YTHDF3, SURF1, GIGYF2, BAZ2B, RAB14, CDC42SE1, CEBPD, MED10, CAMK1D, FGR, ZBTB9, EEF1A1, LCP2, MIOS, KIF2A, IKZF1, PPIP5K2, C6orf62, HP1BP3, GSTM4, ADD1

Column: DataSheet_1.csv--Targets_5
Genes (148): MIDN, GNPNAT1, ATXN7L3B, NDUFB7, NAA38, EIF5, RELA, KARS1, TGFB1, TAF10, APOL3, ARHGAP27, PAFAH1B2, KRT10, LYL1, EHD4, GNA15, PAK1, SNRPA, RPL6, SAT1, TUFM, ITGB7, ANP32A, HCST, ANKRD49, RNASEH2B, STRAP, NME2, UBE2N, PSMD11, RPS29, GMPR2, PEX16, SF3B2, AP1G1, IMP3, CDK2AP1, MKNK2, ERGIC3, MYL12B, MAX, TXNL4A, FTH1, PTPN6, CTDNEP1, MEF2A, BCL3, KTN1, ANXA2, NIPA2, IER2, RPL13, CARS1, ECH1, DDA1, DCAF7, TSG101, IMPA2, CTCF, ESYT1, PCMTD2, ORAI1, CIDEB, STX10, MYCBP2, BACH1, DSTN, DHRS7, ERH, ALKBH5, COPB1, RAD23A, YY1, SDHAF2, DNAJA2, BCL7C, PSME3IP1, ADRM1, GTF2A2, SRSF6, LIMD2, ASCC2, HSD17B10, USP47, TRMT112, CCT2, TRIM16, SPECC1L, MPPE1, FXYD5, SRSF2, REXO2, CTDP1, GSPT1, NKIRAS2, RPS6KA4, RBL1, TCEAL4, TFE3, NOSIP, KDM5A, OFD1, DIDO1, NCF4, MAP1S, MAP1LC3B, REXO1, RBM4, CCNB1IP1, GAS7, CORO1A, ATF5, RPL4, MYADM, NCOR1, MBD2, SH3BP1, CPM, HMGB1, EMP3, YWHAE, LRFN4, STK4, EIF4G2, ARMCX1, COPS2, RPS25, ACTN4, CELF1, TAF1D, LLPH, MAZ, TIMM8B, FLOT2, CD2BP2, NPTN, COPE, WNK1, RPL27, STX16, ZFP36, WSB1, B3GAT3, RNF167, SMARCC2, PTGES3, RPS19BP1

Column: DataSheet_1.csv--Targets_6
Genes (9): UPF3B, DOCK11, TSC22D3, VMA21, RPL10, FLNA, CERT1, SLC66A3, CIAO2A
